Paper: PMC6977328
Gene lists read by software from the paper's tables and supplementary files (Rummagene). Names were converted to human gene symbols, whatever the organism studied; row order is not kept.

Column: DM2020-2696317.nxml--Cytokine_chemokine
Caption: All cytokines and chemokines were detectable in SEBC samples except for IL-2 (**Table 2**)  Concentrations of cytokines and chemokines in SEBC (n = 29)IL-1βIL-2IL-4IL-5IL-6IL-7IL-8IL-10IL-12IL-13IL-17G-CSFIFN-γMCP-1MIP-1βTNF-α
Genes (10): IL13, IL1B, IL4, IL5, IL10, IL17A, IL2, IL6, CCL2, IL7

Column: DM2020-2696317.nxml--Unnamed_0
Genes (6): CCL2, IL10, IL1B, IL4, IL6, IL17A
